Paper: PMC12869038 (part 2 of 2)
Source: Rummagene, which extracts columns of genes from supplementary tables. Genes are given as human symbols even where the study used another organism, and not in the table's order.

Column: mmc2.xlsx-Sheet16-Unnamed_8
Genes (334): PPME1 UBASH3B FBXO24 CLIP1 DDI2 ADAM10 P4HA3 PPP1R37 VAC14 ACP2 SLC35C1 UBFD1 SLC39A13 ITGBL1 SCARB1 PFDN2 CEACAM19 METTL1 GPR27 DDB2 SULT6B1 GNRH2 NR3C2 SPPL2A LRRC43 APOA4 PHOSPHO1 QPCT LILRB5 RPS9 YPEL3 RILPL2 NOP14 C2CD3 ZBTB42 RFX4 ARL6IP4 SP7 IGSF23 DACT3 CLPTM1 BACE1 NUP160 BLOC1S3 SEMA4D PITPNM2 HCAR3 QPCTL EP300 UBE2F AGMAT AFF1 CD33 MYO1C KDELR2 HIRIP3 DNAJC16 MYCL SAP25 CBLC DOC2A ALDOA TNIP1 ESPNL INO80E ACMSD CCNB2 RSPH6A CEP164 PELI3 USP8 FNBP4 NECTIN2 FOXA3 SPI1 BROX PITPNA LILRA5 TOMM40 PPOX ZDHHC24 CEACAM16 ZNF19 APOC2 EXOC3L2 FAM180B APOC4 SPTBN2 IDUA BBS1 ZC3H7B DMWD RAB27A RIC8B L3MBTL2 SNRPD2 IRF2BP1 FAM177B RHPN1 ITGAM NDUFS3 ISYNA1 OGFOD2 USP50 OR4S1 ZNF696 OS9 AGAP2 ARHGAP10 C4orf36 FGF14 ZFP41 LIPC CDK4 CHADL ST13 FNDC3A DAGLB PFDN5 KMT5A HS6ST1 MARCHF9 PTPN13 DEDD GIPR MXD4 GEMIN7 AKT1 PC KLHDC9 CCS PCED1A MINDY2 MRPL11 TRIT1 AIDA CELA2B APOE EEF1AKMT3 MYPOP AVIL RNF214 CEBPZOS UFC1 VPS37B TSFM TMEM219 AXL MTSS2 CASP9 TSPOAP1 NANOS2 ABCA1 PROK2 POLN FAM220A CLASRP CELF1 PACSIN3 PSMC3 PTPRJ CDK2AP1 ANKRD13D PPP4C MAPK8IP1 CYP27B1 SLC61A1 MTRFR NECTIN4 TAT PILRA SIGLEC14 VPS35L SLC1A5 SSH3 ITGAX TRAPPC6A ZNF296 CCDC116 OR4A47 ZCWPW1 KDM2A FKRP GDPD3 AGBL2 PTPMT1 SLTM OR4B1 CTDSP2 MAPK10 ADD1 ZNF652 PCSK7 HAUS3 CLU TRPS1 COG7 MRPS26 PGM2L1 ARHGAP15 TBX6 LACTB PVR OR4C5 SNX13 HNRNPUL1 PPIL2 BLTP3A MPHOSPH9 RBM4B ACE SLC43A2 BEST1 RPS27L RELB TSC22D4 SDF2L1 MARK4 ZFYVE28 TSC22D2 SSBP4 TOP6BL RAPSN ABI3 MFSD2A COL18A1 EML2 IQCK PRKD3 RAB3IL1 OR4X2 FBXO46 RNF111 DIABLO VPS33A KBTBD4 DCTN5 SBNO1 GGA2 TMEM106B CEBPZ PTPRA PCOLCE SIGLEC5 RBM14-RBM4 STRN4 USP21 TASOR LILRB2 NDUFAF7 CSTPP1 BCAM SIX5 GRK4 SLC25A17 DMPK LILRA3 GNGT2 NYAP1 RAB8B ALDH1A2 AGFG2 MIA3 NR1H3 PALB2 RBM4 TOP1MT ABCB9 LRCH4 HCAR1 OR4C3 SLC75A1 TLCD3B GPRC5B ADAMTS4 C11orf86 UCP3 EARS2 HIVEP3 KNOP1 ARHGEF3 RANGAP1 GABRB1 TRPM7 PILRB ESPL1 ELL OR4X1 TSPAN31 B4GALT3 RSL24D1 APOC1 TRIM64C INPP5K RBM14 NKPD1 CRY2 PRKD2 DGKQ MBNL1 TRIM49B MADD SLC26A1 MAPK3 VPS16 AKT3 SLC19A1 BCL3 PLEKHM2 RAC1 PHB1 B3GNT4 NIT1 EIF4E3 SYMPK ILRUN AAAS APH1B FIMP1 HCAR2 NDUFAB1 ZNF180 GLI4 TMEM175 FOLH1 TAOK2 SCLY MTCH2 C1QTNF4 MYBPC3 SNRPC MYG1 CCDC66 SCNN1B

Column: mmc2.xlsx-Sheet18-Unnamed_12
Genes (286): DAGLB RNF223 AP1M2 TAF6 CSTPP1 LRCH4 RAC1 OR5T2 OR4B1 TRIM48 ADAM10 KMT5A MYO1C CFAP300 ZKSCAN1 TIMM29 GPR156 NR1I2 MPHOSPH9 TSPOAP1 AP1G1 SBNO1 UBE2L3 ARHGEF3 DDB2 ABCG5 ERCC2 C1orf159 LEPR SUN1 ELL SCUBE3 ZSCAN21 MINDY2 MARK4 HS6ST1 OR4C3 SNX13 FGFRL1 AGBL2 LIPC WDR81 RARB CKAP5 SSBP4 PLEKHN1 RAD51C AGRN SYMPK CBLC OR4A16 VPS37B SPRED2 MS4A3 MCM7 DMWD ARFGAP2 MAP3K19 ITK AZGP1 CKB USP50 DNM2 GPRC5B GPC2 CLEC16A KLC1 MADD FAM180B MARK3 PARP10 CCNT2 ZBTB42 USP24 MTRFR AP4M1 FGF21 ISYNA1 SERPINF2 RRBP1 MAPK1 ATR NPAT PPP1R13L PTPRJ CLASRP RAB3IL1 PSMC3 IST1 ABCA7 OR5D14 IQCK HAVCR2 RAB11FIP4 DSTN CCDC66 SCARB1 APOE HSF5 SLC43A2 MS4A4E CNN2 ATM TXNL4B SKA2 C19orf38 PHLPP2 DUSP12 MTCH2 ABCB9 CLDN11 SLC39A13 KNOP1 MTMR4 YAP1 ERC2 SPPL2A SMARCA4 MAMSTR ZNF19 ZFYVE21 NR1D1 INPP5K SLC44A2 GNGT2 IZUMO1 ABI2 THRA PPM1E ITGAM KLC3 NR1H3 GPR139 CLPTM1 TRIM51G TOP3B ACAA2 UBASH3B FUT2 OR8K5 HCAR1 BAZ2B MARCHF7 CD302 MS4A6E OR5I1 CKM WDR12 BCAM CELF1 OR4C15 SGCD RAPSN CCDC61 LCORL LRRC58 DGKQ NCAPG PCSK9 WWOX TIMD4 HAVCR1 SLC19A3 MSANTD1 CDK2AP1 ATG4D DCAF16 FSTL1 FOLH1 MYBPC3 NUP160 XRN1 TRIM64C ABCG8 DHODH RNF10 OR4X1 PDE4B RELB MS4A2 F2 RPN1 GAL3ST4 LILRB2 OR5D3 NOVA2 QTRT1 RSPH6A OR5L2 PPIL2 ZNF652 NSMAF FBXO46 TMEM163 PMFBP1 CYP20A1 LRRC25 RGS12 PHOSPHO1 ABI3 FNBP4 LILRB5 LDLR C11orf65 ACAT1 FAM220A KPNB1 ITGAX PKD1L3 TASOR SHISA9 YDJC BABAM2 AGFG2 APOC1 ACP2 NF1 NBEAL1 EFCAB13 BCL3 XRCC3 NPEPPS NDUFS3 FOXA3 SPI1 PACSIN3 ETV1 MS4A6A OR5W2 PPP1R2B PITPNA CARM1 OR4C16 CYP3A43 PDE10A TRIM49B MS4A4A BACE1 GRIN3B TRIM37 MRPL33 TBKBP1 TRMT61A VPS35L MARVELD3 OR4P4 OR4C5 OR4X2 POP5 RASIP1 IDUA HES4 FUT1 LRP4 TOMM40 FRK S1PR5 AKT1 FAM184B ICA1L C1QTNF4 GSK3B OR4A47 STAG3 TCP11 UGT2B15 NECTIN2 SPC24 POGLUT3 ABCA1 PLEC ATXN1L OR4C11 JAZF1 ZNF3 RNF214 TEX14 ALDH1A2 TLCD2 TMEM259 FRMD4A ANKS1A PITPNM2 PERM1 B4GALNT2 OR4S1

Column: mmc2.xlsx-Sheet19-Table_S19_Genes_mapped_to_candidate_SNPs_shared_between_AD_and_LDL-C
Genes (364): OR4C5 LRRC58 NPAT RBKS ICA1L OR5W2 SERPINF2 OR5J2 HAVCR1 KDELR2 RAB3IL1 ATM SLC26A1 OR5D16 MYO1C AGBL2 RELB CLPTM1 AP4M1 WDR81 CCDC116 OR4C11 KLC3 FCRLB PTPMT1 CBLC SCUBE3 BACE1 ITGAM PCSK9 APOC2 KLC1 ZNF296 CEP164 CYP20A1 ZBTB42 FSTL1 MTRFR NDUFS3 IZUMO1 TRMT61A KMT5A RNF223 ZFYVE21 ERCC2 AZGP1 ABI2 ARHGEF3 AGRN PTPRJ APOC1 PVRIG PDE4B DEXI SAP25 LCORL GARIN3 FOXA3 CELF1 NR1I2 POGLUT3 QTRT1 ACAT1 FGF21 CD302 OR4C3 MRPL33 ABCG5 PITPNM2 SGCD RAPSN ZNF3 RASIP1 PPIL2 MS4A3 PPM1E ELL WDR12 HAVCR2 PLEKHN1 TBKBP1 PHB1 NKPD1 MAP3K19 FKBP8 DCAF16 LRRC25 ABCA1 PITPNA ISG15 XRCC3 INPP5K PCSK7 PLEC EFCAB13 ANKRD13B FGFRL1 S1PR5 TRIM37 PMFBP1 LILRA5 UBE2L3 TIMD4 SPPL2A TRIM64C ITGAX XRN1 RILPL2 WWOX RAD51C RAB11FIP4 EVI2B TRAPPC6A ATR MYBPC3 DHODH USP50 BCL3 CUL5 GPC2 MS4A6E F2 CCDC61 POP5 ABCG8 MED7 PDE10A FRMD4A NUP160 SNX13 TEX14 TSPOAP1 NTN5 AP1M2 RNF10 BCAM DAGLB BFSP1 SLC43A2 NOVA2 CCNT2 OGFOD2 CNN2 HCAR3 HES4 TASOR ADAM10 TOP3B B4GALNT2 TAF6 NECTIN2 RPS9 TLCD2 NR1D1 MPHOSPH9 RRBP1 LY75-CD302 KNOP1 EVI2A SSBP4 OR5I1 VPS35L LRCH4 MBLAC1 KLHL17 ARFGAP2 HCAR1 LRP4 PARP10 UGT2B15 LDLR VPS37B PPM1F PPP1R13L RNF43 PSMC3 DNM2 SPC24 FUT1 COA8 CSTPP1 SBNO1 CLDN11 CLEC16A RGS12 MARK3 ZSCAN21 OR4A16 C11orf65 ZNF19 RSPH6A NSMAF TRAPPC14 UBASH3B C1orf159 DMWD ITGB3 USP24 KBTBD4 FNBP4 CDK2AP1 KRI1 FUT2 MCM7 APOC4 CKM ITK SPRED2 PCOLCE YAP1 CKB MS4A4A LILRB5 RARB ARL6IP4 ZNF652 SCARB1 DUSP12 OR8K5 ABI3 MARVELD3 ANKS1A OR4X2 GJC3 MADD CFAP300 MEIOSIN DDB2 STAG3 OR4A47 ACMSD TMEM175 MARCHF7 JAZF1 APOE LY75 PPP1R37 GNGT2 MSANTD1 AKT1 YIPF2 TMED1 GRINA GPRC5B DSTN IQCK CKAP5 NPEPPS MTCH2 AGFG2 OR4X1 CEACAM19 FAM180B CEACAM16 DMPK OR5T2 ATG4D SMARCA4 BAG5 PHOSPHO1 RIMBP3C COPS6 C1QTNF4 ALDH1A2 CARM1 FBXO46 HS6ST1 HCAR2 NF1 GAL3ST4 NBEAL1 OR4B1 SUPT4H1 FBXO24 SHISA9 MINDY2 MAMSTR SKA2 MS4A6A TRIM49B YDJC CLASRP GPR156 CARF MAPK1 ZNF821 ETV1 SLC19A3 SLC44A2 BLOC1S3 APOA4 OR5D18 RNF214 ISYNA1 SERPINF1 TOMM40 SPATC1 MS4A4E PVR ZKSCAN1 NCAPG MS4A2 TMEM163 FOLH1 OR4C15 LEPR SIX5 ABCA7 BABAM2 FAM220A IGSF23 TAT USP8 ACP2 TXNL4B OR4S1 IDUA GSK3B ABCB9 CYP3A43 CABP1 BEST1 BAZ2B ATXN1L GIT1 PRR11 FAM117B LAMTOR4 FAM184B RAC1 OMG MARK4 IST1 GEMIN7 LILRB2 NR1H3 C19orf38 DHX38 LIPC THRA KPNB1 SPI1 TMEM259 CNPY4 OR5D14 CCDC66 SEPTIN4 TRIB1 GRIN3B DGKQ ATF6 PERM1 PACSIN3 MTMR4 OR5L2 SYMPK TCP11 SUN1 FRK AP1G1 TRIM51 HSF5 PHLPP2 SLC39A13

Column: mmc2.xlsx-Sheet19-Unnamed_1
Genes (368): UBE2L3 KPNB1 TRIM64C DEXI RAD51C DUSP12 MS4A2 FBXO24 RAB3IL1 SSBP4 SAP25 OGFOD2 TLCD2 SGCD UGT2B15 BFSP1 LILRA5 ATG4D ISYNA1 SYMPK SLC43A2 ATR OR4A16 ABCG8 CLEC16A TRIM37 RRBP1 APOC1 THRA LRCH4 TRMT61A F2 LY75-CD302 PDE4B SCUBE3 PCSK7 RNF43 BACE1 CDK2AP1 DHX38 IGSF23 FBXO46 LEPR PITPNM2 GAL3ST4 CCNT2 MINDY2 TMEM163 ITGAX DDB2 POGLUT3 ITGAM NDUFS3 LILRB2 YIPF2 C11orf65 LDLR SKA2 NKPD1 FUT1 SPRED2 PRR11 APOC4 MYO1C FAM180B ABI2 FUT2 FOXA3 HCAR1 ATF6 CEACAM16 LRP4 ZNF19 LAMTOR4 SUPT4H1 CABP1 NECTIN2 ACMSD BAZ2B TRAPPC6A NF1 PTPMT1 XRCC3 ZNF296 CSTPP1 SPI1 DNM2 SPATC1 DMWD FRK MPHOSPH9 RNF10 ATXN1L WDR12 EXOC3L2 NBEAL1 CLPTM1 ARHGEF3 VPS35L CEP164 SLC19A3 EVI2B RAB11FIP4 TRIM49B MTMR4 CKM RARB ARL6IP4 SCARB1 TEX14 PPP1R37 CYP3A43 FOLH1 SLC44A2 CARM1 SERPINF2 ALDH1A2 CCDC66 ABCB9 INPP5K TRIB1 ANKRD13B CNPY4 FGFRL1 AGRN DAGLB C1QTNF4 COPS6 ZNF3 ZBTB42 LIPC RNF223 OR5L2 FGF21 BABAM2 GIT1 BCAM MARK4 PMFBP1 KRI1 GRIN3B OR4C5 RSPH6A AKT1 CCDC116 COA8 OR4C15 PDE10A GSK3B PERM1 SPPL2A ABI3 GPRC5B VPS37B RASIP1 PACSIN3 APOC2 DGKQ ZSCAN21 ZFYVE21 MADD CBLC PLEC C1orf159 ATM OR5J2 OR5W2 OMG MAMSTR RNF214 IST1 ETV1 NPEPPS MTRFR TBKBP1 TMEM259 OR4C11 SIX5 SLC39A13 MS4A6A ANKS1A RGS12 NR1I2 C19orf38 TAF6 ARFGAP2 KLC3 TAT KBTBD4 ERCC2 CUL5 HAVCR1 YAP1 LILRB5 ISG15 OR5I1 SPC24 MSANTD1 NOVA2 EFCAB13 SHISA9 HS6ST1 LY75 RELB OR5T2 TASOR NCAPG FCRLB RBKS CKAP5 BEST1 LCORL NSMAF LRRC58 GNGT2 PPM1E WWOX HCAR2 CYP20A1 HCAR3 CCDC61 LILRA3 S1PR5 IZUMO1 NTN5 ZKSCAN1 SBNO1 SEPTIN4 ADAM10 QTRT1 YDJC MED7 JAZF1 TCP11 PITPNA LRRC25 DCAF16 ACAT1 NR1D1 RAC1 OR4A47 POP5 MAPK1 PTPRJ B4GALNT2 GJC3 SUN1 PPIL2 FAM117B OR4X2 MBLAC1 OR8K5 TSPOAP1 AP4M1 PPP1R13L ABCA1 PVRIG SLC26A1 FRMD4A USP8 EVI2A SERPINF1 AGBL2 MARVELD3 DSTN SDIM1 ABCA7 FAM184B MARCHF7 XRN1 TRIM51 OR4B1 OR5L1 DHODH TMED1 STAG3 AP1G1 PLEKHN1 RIMBP3C ELL GPR156 OR5D14 OR5D16 ACP2 CLASRP KMT5A MS4A4E PHB1 UBASH3B MYBPC3 ZNF821 CELF1 CKB NR1H3 ITGB3 PHLPP2 SMARCA4 ITK TMEM175 FNBP4 MRPL33 ZNF652 IQCK ABCG5 TXNL4B GEMIN7 AP1M2 TRAPPC14 PCOLCE ICA1L APOA4 CEACAM19 OR5D18 AGFG2 TOMM40 NUP160 PARP10 KLC1 GRINA KNOP1 PHOSPHO1 FKBP8 BAG5 CLDN11 NPAT IDUA RILPL2 APOE DMPK MS4A3 OR4C3 BLOC1S3 CD302 MTCH2 PCSK9 KLHL17 HAVCR2 PSMC3 RPS9 GPC2 HSF5 CFAP300 OR4C16 RAPSN HES4 TOP3B KDELR2 MARK3 GARIN3 PPM1F OR4S1 OR4X1 MAP3K19 CNN2 BCL3 CARF MS4A6E FSTL1 SNX13 PVR USP24 USP50 AZGP1 MS4A4A WDR81 TIMD4 MCM7 FAM220A

Column: mmc2.xlsx-Sheet19-Unnamed_8
Genes (369): NTN5 FUT1 MAPK1 CCDC66 CKAP5 SAP25 PHLPP2 OR5L1 BACE1 ATR PSMC3 RAD51C ABCB9 PERM1 KNOP1 CARM1 OR4C11 JAZF1 FUT2 MTRFR PCSK7 MCM7 CBLC LIPC DNM2 KMT5A PPM1F NR1D1 FOLH1 TBKBP1 OR4B1 UGT2B15 APOC1 PPP1R13L SCUBE3 NF1 SERPINF2 NPAT CYP3A43 LDLR ISG15 GRIN3B ABCG8 CLEC16A OR4C16 UBASH3B GEMIN7 SUPT4H1 ATXN1L ABI2 IST1 MPHOSPH9 CCDC116 SPC24 WWOX FGFRL1 TEX14 LILRB2 GAL3ST4 OR4A16 ISYNA1 RAB3IL1 C1QTNF4 TCP11 ITK CCNT2 PITPNM2 TMED1 USP24 MS4A2 AP1M2 FAM220A OR4S1 AGFG2 OR8K5 CKB EVI2A MS4A6E BFSP1 MINDY2 DHODH NR1I2 HCAR1 CLDN11 CD302 GNGT2 MARVELD3 YDJC SERPINF1 TRMT61A RNF43 APOA4 HAVCR2 KLHL17 MARK3 NR1H3 C11orf65 ELL SEPTIN4 POGLUT3 SNX13 TOMM40 NDUFS3 OR4A47 MAP3K19 OMG RNF214 DGKQ GPRC5B AZGP1 RASIP1 EVI2B PDE4B LAMTOR4 FSTL1 SHISA9 RSPH6A HS6ST1 LY75 LILRB5 GIT1 LCORL ARHGEF3 HCAR2 ZKSCAN1 ALDH1A2 CFAP300 OR5D18 WDR12 NBEAL1 XRCC3 KBTBD4 OGFOD2 PDE10A ABCG5 RAB11FIP4 ZNF19 TMEM259 GPR156 KPNB1 OR4X2 ACMSD ADAM10 CUL5 MTCH2 RAPSN PPM1E FCRLB MYO1C RBKS CELF1 EXOC3L2 COPS6 PCOLCE OR4C5 C1orf159 RNF10 GPC2 GARIN3 BCAM POP5 OR5J2 HAVCR1 SPPL2A TRAPPC14 MSANTD1 OR5D14 UBE2L3 LILRA3 MS4A4E TRIM37 RRBP1 ANKRD13B MARCHF7 RIMBP3C ABI3 TASOR CDK2AP1 PITPNA MS4A3 BAG5 C19orf38 FRMD4A KLC1 TAT PARP10 TLCD2 HCAR3 ATM IDUA PVR OR5L2 ETV1 DMWD RNF223 MBLAC1 FNDC3A LILRA5 FAM184B SKA2 MYBPC3 FAM180B FOXA3 SPRED2 AP1G1 CNN2 ZSCAN21 STAG3 ZNF3 TXNL4B FBXO24 ZBTB42 MS4A6A MRPL33 COA8 MTMR4 PTPMT1 PACSIN3 SLC39A13 DEXI SLC44A2 PPP1R37 IGSF23 RPS9 GSK3B PLEC ATG4D MED7 TRAPPC6A NCAPG PHOSPHO1 HSF5 NOVA2 SMARCA4 KLC3 ITGAX AP4M1 TOP3B LRRC25 FNBP4 SBNO1 ACAT1 MADD PRR11 PCSK9 USP8 NPEPPS ARFGAP2 SGCD OR5I1 CABP1 ARL6IP4 CLPTM1 GJC3 LRRC58 TMEM163 DDB2 WDR81 AKT1 LEPR INPP5K FAM117B CEACAM16 ZNF821 PPIL2 YAP1 DUSP12 DCAF16 USP50 S1PR5 DHX38 RELB NKPD1 NSMAF ZFYVE21 ANKS1A DAGLB CCDC61 ERCC2 FGF21 TSPOAP1 SPI1 CYP20A1 LRCH4 NUP160 SPATC1 MAMSTR CARF BAZ2B TRIM51 TAF6 RARB RAC1 TIMD4 LRP4 MARK4 FKBP8 IQCK PMFBP1 TRIM64C SCARB1 APOE TRIB1 ITGAM OR4C15 DSTN SLC26A1 FRK QTRT1 VPS35L OR5W2 PTPRJ BABAM2 DMPK CSTPP1 F2 MS4A4A ATF6 AGRN GRINA SLC19A3 HES4 OR4X1 BCL3 CNPY4 ZNF652 SDIM1 KRI1 YIPF2 CEP164 BLOC1S3 XRN1 APOC4 PLEKHN1 OR5D16 BEST1 RILPL2 THRA VPS37B PHB1 FBXO46 KDELR2 SUN1 CEACAM19 NECTIN2 ACP2 ICA1L TMEM175 OR5T2 SIX5 CKM ABCA7 IZUMO1 SLC43A2 LY75-CD302 CLASRP SYMPK APOC2 B4GALNT2 OR4C3 ZNF296 ITGB3 EFCAB13 SSBP4 RGS12 PVRIG TRIM49B AGBL2 ABCA1

Column: mmc2.xlsx-Sheet21-Unnamed_12
Genes (235): SNRPD2 DIAPH1 DAPK2 ZC3H7B THADA ESPL1 OR4S1 TLCD3B VAC14 ERC2 HNRNPUL1 ADAM10 BIN1 MARK4 RASAL1 CRY2 DOK7 GDPD3 MADD PHOSPHO1 L3MBTL2 RELB GNGT2 PRKCB TRIT1 TRIM51G CLPTM1 TBX6 FUT2 BUD31 RSPH6A JAZF1 SBNO1 CDC42SE2 FSCN1 APOC1 CHADL ADAMTS4 GRK4 DGKQ RIC8B BCAM SLC61A1 ZBED8L CELF1 GET1 ANK3 TIMD4 PPP1R13L MINDY2 ABI3 SEMA4D OR4X1 B4GALNT2 MSANTD1 HAVCR1 APOE ATP5MF CEACAM20 AIDA SNAI1 ZMPSTE24 ARPC1A CDK2AP1 APBB3 SNX13 ZKSCAN5 FOXA3 DHODH OR4C5 TEF PITPNC1 HBEGF TMEM219 MPHOSPH9 MARK3 SNX1 FAM180B ACP2 GTF3C6 SRA1 EP300 PSMC3 INO80E NR1H3 TRIM64C MS4A4E MAMSTR TOP1MT PTPRJ MS4A4A TASOR APBB1 SERPINF2 SNX22 CIAO2A ATP2B4 ELL OR4C3 ZFP41 SLC24A4 SSBP4 LILRB2 AXL SYMPK NDUFS2 CCDC66 CBLC QPCTL OR4X2 EBF2 YPEL3 MYBPC3 RNF111 KANK4 PHF5A AAAS ACE RBMS2 ARHGEF3 ITK SPRED2 SLC4A9 RHPN1 NUP160 NECTIN2 CDK19 FUT1 RGS12 SLC39A13 CKM NDUFS3 SCARB1 MFSD2A IGSF23 OR4B1 WDR81 ZCWPW1 HAVCR2 RAPSN MYG1 DMWD PPP4C FCER1G OPA3 PITPNM2 PKD1L3 CFAP73 SP7 KLC3 RANGAP1 ABCB9 ZNF296 PEPD CPSF6 PPP1R2B SGCD APOA2 MIP SH3BGR TLCD2 RNF216 MS4A2 ZNF652 ARAP3 MAPK8IP1 SDF2L1 MTSS2 ERCC2 DMPK TMEM106B MAPK10 RNF214 CYP3A5 LRRC25 CLASRP PILRA AGBL2 LRPAP1 MYCL MS4A6E MIA3 RLF SPRYD4 FBXO46 GLI4 TRMT61A ALDOA TOMM40 BROX IZUMO1 HPX SLC75A1 PDAP1 MTCH2 DOC2A MS4A6A PPT1 ZNF696 KMT5A HCAR1 TRIM49B LYRM7 BACE1 NYAP1 FAM177B GIPR SPI1 TOMM40L FNBP4 NR3C2 EML2 DDB2 TSC22D2 AMD1 TAOK2 BCL3 GLS2 CKB KANK3 FCHSD1 PFDN5 CYP3A7 FGF21 C1QTNF4 ZNF789 RASIP1 ALDH1A2 MTRFR ARHGAP10 AFF1 LILRB5 HINT1 LYZ OPTC

Column: mmc2.xlsx-Sheet22-Table_S22_Genes_mapped_to_candidate_SNPs_shared_between_AD_and_TG
Genes (317): ZFP36L2 SBNO1 EML2 MS4A2 CEP164 OR4B1 RASIP1 HAVCR2 AFF1 APBB1 CEACAM19 PTPN13 ZC3H7B PVR DHODH HCAR3 KBTBD4 FBXO46 SLC4A9 BUD31 MADD FSCN1 NECTIN2 NDUFS3 C1QTNF4 RNF214 MARK3 SLC35A4 APOC1 TSC22D2 TIMD4 ADAM10 DOC2A ELL CELF1 APOA4 PCDHGA4 OR4X2 SGCD NKPD1 VAC14 EIF2B4 SPRYD4 GPR4 SRA1 RELL2 DDX54 GARIN3 LILRB2 ADAMTS4 FAM180B ZNF296 PPP4C SNRPD2 PRKCB SLTM NYAP1 PPP1R13L FUT2 CDK2AP1 OR4A47 ADD1 CYP3A5 TEF NTN5 PCDHGA1 SH3BGR CFAP73 CSNK1G1 CKB ESPL1 CHADL MAPK10 PHB1 KANK3 CYP3A7 ARHGEF3 INO80E PCDHGB4 TOMM40L EIF4EBP3 FCHSD1 ERCC2 BACE1 ARHGAP10 PILRB RNF216 KANK4 DDB2 MYCL RIC8B PSMC3 NR1H3 AAAS SP7 PCDHGB3 NOP14 KLC3 PLEKHH2 ZFP41 RGS12 IZUMO1 LYRM7 FKBP8 SLC61A1 PTCD1 BIN1 ABCB9 AXL RANGAP1 GLS2 SNX13 GNGT2 APOE HBEGF ANKHD1-EIF4EBP3 CPSF6 PCDHGA5 BCAM LRRC25 ACE ZNF696 MFSD2A SSBP4 ABI3 MS4A6A OR4C5 WDR81 ACP2 CKM DMWD PCDHGA11 RELB RNF111 RASAL1 ZBED8L TASOR TMEM175 PHF5A RAPSN GEMIN7 ZNF789 GDPD3 ZMPSTE24 GTF3C6 PTPMT1 RILPL2 ARPC1A OR4X1 MEIOSIN PITPNM2 ARAP3 CLPTM1 SDF2L1 FGF21 NR3C2 MAPK8IP1 TRIM64C SLC35C1 PPIB GET1 MIP TBX6 RLF YPEL3 SNX22 MTCH2 CCDC116 PCDHGA10 NR1I3 OGFOD2 TRIM49B IGSF23 ARL6IP4 OR4S1 PFDN5 PCDHGA6 TRMT61A CRY2 QPCTL TOMM40 PITPNC1 SPI1 AGBL2 PCDHGA9 PCDHGB7 HINT1 ZKSCAN5 TMEM219 PPIL2 GIPR CCDC66 EP300 PCSK7 PCDHGB1 TRIM3 OPA3 MYBPC3 LILRB5 HCAR2 SERPINF2 FNBP4 PTPRJ LCA5L C4orf36 SCARB1 TLCD2 GTF3C2 BROX HIRIP3 MARK4 FUT1 HNRNPUL1 PCDHGA2 DAPK2 B4GALNT2 MSANTD1 FCER1G EBF2 FIMP1 RHPN1 IL34 HCAR1 DOK7 LYZ SLC26A1 TMEM106B FAM177B SNAI1 HPX GRK4 JAZF1 SLC24A4 ANK3 TLCD3B MS4A6E SERPINF1 ARPC1B APOC4 APOC2 CEACAM16 PCDHGB2 SEMA4D SNX17 GLI4 CDK19 CIAO2A IDUA FOXA3 ZNF652 MAMSTR AIDA ATP5MF-PTCD1 KMT5A PHOSPHO1 PDAP1 ANKHD1 BCL3 PCDHGA8 L3MBTL2 ISYNA1 SYMPK DGKQ SLC39A13 MYG1 THADA MPHOSPH9 RBMS2 TRIT1 MIA3 SNX1 TAOK2 MAPK3 APBB3 MS4A4E ITK TRAPPC6A ZNF180 RSPH6A ZCWPW1 APOA2 TSC22D4 MTRFR BLOC1S3 PCDHGA7 MED7 OR4C3 SPRED2 ATP5MF LRPAP1 NUP160 MTSS2 ALDH1A2 AMD1 ALDOA TOP1MT HAVCR1 DIAPH1 ZNF394 LIPC SIX5 CLASRP CBLC PPP1R37 TMCO2 MINDY2 DMPK RPS9 CPSF4 ZNF655 PCDHGA3 PILRA PCDHGB6 NDUFS2 SLC75A1 MS4A4A RFX4

Column: mmc2.xlsx-Sheet22-Unnamed_1
Genes (317): WDR81 PDAP1 APOA4 THADA NECTIN2 NUP160 BCAM RELB ZNF652 RAPSN OR4B1 OR4X1 RELL2 ADAM10 NKPD1 CEACAM19 ELL DMPK SBNO1 PCDHGA11 TAOK2 ALDH1A2 GDPD3 SPI1 TSC22D2 ANKHD1 PPP1R37 LIPC LCA5L TIMD4 LRRC25 NTN5 TMCO2 CHADL TBX6 AGBL2 PTPRJ MTRFR APOE FUT2 EXOC3L2 L3MBTL2 PTPN13 PCDHGB3 ZNF696 APOC4 YPEL3 SEMA4D ADD1 SNRPD2 PCDHGA8 OR4X2 AFF1 CKM TRIM64C ANKHD1-EIF4EBP3 GNGT2 TLCD2 ISYNA1 IDUA DDB2 SNX22 ZBED8L MARK4 FAM177B GTF3C2 MTSS2 BLOC1S3 PPIB SLC39A13 VAC14 IZUMO1 TRIM3 PCDHGB7 SLC75A1 ARPC1B RNF214 ZCWPW1 BUD31 DMWD C4orf36 ZNF655 CEACAM16 LILRB5 NDUFS2 EIF2B4 SCARB1 MS4A4A RIC8B AMD1 GTF3C6 ZNF296 PCDHGB2 IL34 MAMSTR GLS2 MFSD2A ARHGAP10 PHF5A PRKCB GLI4 ITK DOK7 SGCD PTPMT1 KANK3 LYRM7 PFDN5 RILPL2 DGKQ PCDHGA2 PCDHGB6 FNBP4 TMEM106B HPX HAVCR2 FCHSD1 CLASRP SLC26A1 PCDHGA7 FIMP1 PCDHGA9 APOC1 ANK3 SH3BGR OR4C3 TRIT1 TOMM40L FAM180B INO80E BACE1 SDF2L1 OR4A47 SYMPK KMT5A ATP5MF APOA2 TRIM49B SP7 MTCH2 SLC24A4 GET1 PCDHGA4 ALDOA PCDHGB4 RGS12 SLC61A1 MAPK3 BCL3 LRPAP1 TASOR SERPINF1 BROX PCDHGA5 MAPK10 FSCN1 PCSK7 SLTM ZNF394 ATP5MF-PTCD1 PLEKHH2 NDUFS3 CCDC116 DDX54 CDK19 GRK4 IGSF23 C1QTNF4 CYP3A5 AXL EML2 CDK2AP1 CIAO2A CPSF4 TOMM40 MS4A6A BIN1 TSC22D4 ZKSCAN5 SERPINF2 HCAR1 HAVCR1 PILRB SLC35C1 PITPNM2 TMEM175 CPSF6 FOXA3 PTCD1 SPRYD4 ERCC2 B4GALNT2 SNX17 GARIN3 GPR4 RASAL1 SLC4A9 SRA1 TOP1MT NOP14 MIP ARAP3 CCDC66 ARPC1A CBLC PCDHGA10 ZMPSTE24 APOC2 APBB1 PILRA ARHGEF3 RASIP1 EIF4EBP3 GEMIN7 DHODH PPP1R13L PCDHGA1 MS4A2 CELF1 FGF21 MARK3 QPCTL RLF ZFP36L2 RBMS2 FUT1 FKBP8 CEP164 RNF111 CKB ACE FBXO46 CYP3A7 OGFOD2 MIA3 OR4S1 CSNK1G1 NR1H3 RPS9 RFX4 PCDHGB1 TRMT61A OPA3 PPP4C DAPK2 CLPTM1 FCER1G PSMC3 TRAPPC6A TEF ADAMTS4 HCAR2 DOC2A KANK4 MSANTD1 PITPNC1 PHOSPHO1 PPIL2 PVR SSBP4 CFAP73 LYZ DIAPH1 ACP2 LILRB2 MYG1 EP300 RNF216 MYCL APBB3 ARL6IP4 PCDHGA6 MADD KLC3 MED7 TLCD3B AIDA ZNF789 PHB1 ZFP41 HCAR3 ABI3 ESPL1 TMEM219 HBEGF HINT1 SIX5 MS4A4E ABCB9 SNX13 EBF2 MAPK8IP1 RANGAP1 NR3C2 HNRNPUL1 NR1I3 SLC35A4 OR4C5 GIPR ZNF180 RHPN1 RSPH6A AAAS MS4A6E CRY2 NYAP1 SNAI1 SPRED2 SNX1 HIRIP3 JAZF1 MPHOSPH9 KBTBD4 PCDHGA3 ZC3H7B MINDY2 MYBPC3

Column: mmc2.xlsx-Sheet22-Unnamed_8
Genes (318): APBB3 PPP1R13L AMD1 RFX4 ANKHD1-EIF4EBP3 GTF3C6 ZKSCAN5 EP300 ADAMTS4 MS4A4A PITPNM2 APBB1 OR4S1 BCL3 CHADL BCAM MAPK8IP1 INO80E PCDHGA10 RASAL1 LIPC PPIB ZFP41 PLEKHH2 TMEM106B ERCC2 ZCWPW1 RNF216 TRIM49B DDB2 FBXO46 TRMT61A CBLC CKM MAPK10 CCDC116 FUT2 TRAPPC6A DDX54 MINDY2 ATP5MF MIA3 AFF1 APOA4 ALDOA ACE GNGT2 KMT5A BROX NECTIN2 CYP3A7 MYG1 LCA5L ZNF696 HAVCR1 TMCO2 ABI3 PITPNC1 PCDHGA11 TASOR DHODH SRA1 KANK3 PCDHGA6 FAM177B SPRYD4 C4orf36 MARK4 KBTBD4 GET1 RBMS2 NUP160 PHOSPHO1 PRKCB SPI1 HIRIP3 SLC26A1 NDUFS2 ZBED8L SLC4A9 HNRNPUL1 PCDHGB1 HBEGF PCDHGA4 PCDHGA1 DOC2A EIF2B4 RPS9 DMWD ELL ZNF296 TAOK2 KLC3 GPR4 GTF3C2 GEMIN7 NDUFS3 RLF LILRB2 SLC35C1 PILRA FKBP8 MIP CEP164 PVR JAZF1 ARHGEF3 FIMP1 GIPR PSMC3 DAPK2 PILRB TRIT1 ISYNA1 FAM180B EBF2 L3MBTL2 ZNF652 RASIP1 CCDC66 QPCTL NYAP1 NTN5 SLC39A13 CEACAM16 TMEM175 PCDHGB2 GLI4 B4GALNT2 ADD1 PPP4C AIDA PDAP1 ZMPSTE24 GLS2 OR4X1 HCAR1 ZNF180 HCAR2 SERPINF1 SLC75A1 OR4B1 RNF214 RELB NKPD1 TOMM40L FCHSD1 AGBL2 ARAP3 CIAO2A IL34 MAMSTR DGKQ PCDHGA5 RAPSN PTPRJ PCDHGB3 THADA ZNF655 OR4A47 ADAM10 PHF5A ANK3 RGS12 SERPINF2 MS4A4E DOK7 CFAP73 LILRB5 ANKHD1 NR1I3 SEMA4D MARK3 MYCL OR4C3 MFSD2A SNX22 OPA3 C1QTNF4 CDK2AP1 PCDHGA3 MTCH2 MPHOSPH9 SNX13 PCDHGB4 MS4A6E CPSF6 PCDHGA7 IDUA ARPC1B SCARB1 SGCD SLC24A4 CRY2 NR3C2 FNDC3A AAAS WDR81 RILPL2 BLOC1S3 CDK19 SBNO1 ZC3H7B ACP2 NOP14 CELF1 TLCD2 LYRM7 PTCD1 ARHGAP10 APOC4 SLTM PFDN5 PCDHGB7 MSANTD1 PPIL2 HPX HAVCR2 SNX17 TSC22D2 TBX6 OR4X2 IZUMO1 TLCD3B TOP1MT FSCN1 KANK4 CSNK1G1 AXL NR1H3 RIC8B FGF21 ITK PTPMT1 MED7 BIN1 RHPN1 RANGAP1 SP7 HCAR3 CLASRP MAPK3 RSPH6A CLPTM1 SDF2L1 ARPC1A EXOC3L2 PCDHGA9 TRIM64C TRIM3 APOC2 VAC14 BACE1 SNX1 CPSF4 FOXA3 SIX5 PCDHGB6 RNF111 PCSK7 LYZ SNAI1 LRRC25 TOMM40 SSBP4 BUD31 PPP1R37 MTRFR SYMPK FNBP4 TSC22D4 MADD PCDHGA2 ESPL1 MYBPC3 ATP5MF-PTCD1 FUT1 CYP3A5 HINT1 APOC1 EIF4EBP3 ZFP36L2 CKB GRK4 SPRED2 APOE YPEL3 FCER1G SLC61A1 EML2 RELL2 DIAPH1 TMEM219 MS4A6A GARIN3 ALDH1A2 OR4C5 ARL6IP4 CEACAM19 PTPN13 GDPD3 LRPAP1 ZNF394 SNRPD2 TIMD4 MTSS2 DMPK TEF ABCB9 SH3BGR MS4A2 SLC35A4 PCDHGA8 APOA2 PHB1 IGSF23 OGFOD2 ZNF789

Column: mmc2.xlsx-Sheet23-Table_S23_Identified_genes_shared_between_AD_GMV_and_all_five_metabolities
Genes (20): PLEKHH2 ACE MYBPC3 GEMIN7 KBTBD4 TP53INP1 SLC39A13 PTPMT1 INTS8 MRPL33 FNBP4 DDC FIGNL1 ARHGAP27 CCNE2 THADA EML2 BCL3 RBKS NUP160

Column: mmc2.xlsx-Sheet23-Unnamed_1
Genes (17): SLC20A2 SKA2 MYBPC3 EML2 FNBP4 KBTBD4 RAD51C DOCK10 SLC39A13 SUPT4H1 KLHL29 SMIM19 NUP160 PTPMT1 PLEKHH2 TRIM37 THADA

Column: mmc2.xlsx-Sheet23-Unnamed_2
Genes (78): TRPM7 PTPMT1 B4GALT3 MFSD2A AIDA CHADL PHB1 SPPL2A COL18A1 ZCWPW1 RANGAP1 AAAS PITPNA KBTBD4 DNAJC16 UFC1 MYBPC3 APH1B ABCB9 SLTM KNOP1 ST13 DIABLO ABCA1 UCP3 C2CD3 QPCT PACSIN3 TMEM106B ACE ZNF652 GPRC5B BACE1 TRIT1 TLCD3B TSC22D4 MYG1 GEMIN7 PFDN2 SLC39A13 MIA3 CDK2AP1 TSPAN31 MRPS26 PVR EML2 NUP160 CASP9 ZC3H7B PC BBS1 RNF214 RHPN1 INO80E PPOX GLI4 BEST1 BCL3 SLC35C1 SLC61A1 SSH3 ZFYVE28 PCOLCE CEBPZ FNBP4 FOLH1 OGFOD2 ADD1 KLHDC9 RPS27L RBM4B ADAMTS4 TNIP1 CLASRP ILRUN SEMA4D PELI3 RNF111

Column: mmc2.xlsx-Sheet23-Unnamed_3
Genes (87): IST1 DHX38 GPRC5B TMEM163 GEMIN7 ACAT1 PITPNA TRMT61A CLEC16A MCM7 CYP20A1 KNOP1 FOLH1 OGFOD2 PVRIG DNM2 CLDN11 ATG4D CNN2 RBKS TLCD2 RRBP1 CABP1 DEXI SLC19A3 BACE1 LDLR WDR81 SKA2 ZSCAN21 SUPT4H1 DUSP12 CCNT2 BEST1 SGCD S1PR5 PTPMT1 PHB1 BAG5 CDK2AP1 FRK AZGP1 TRIM37 PVR TMEM259 ABCA1 CKB ICA1L PDE4B ZKSCAN1 MRPL33 BAZ2B ARFGAP2 RAD51C ABCB9 PACSIN3 NUP160 OR5L2 RARB KBTBD4 KRI1 GAL3ST4 SPPL2A PMFBP1 FGFRL1 CLASRP DSTN LRRC58 PCOLCE SLC39A13 OMG FSTL1 RNF214 PDE10A EVI2A WDR12 ANKS1A ZNF3 ZNF652 CYP3A43 FNBP4 FAM117B FKBP8 MYBPC3 POP5 WWOX BCL3

Column: mmc2.xlsx-Sheet23-Unnamed_4
Genes (83): SNX1 CLASRP GLS2 THADA FNBP4 GTF3C6 ANKHD1 KBTBD4 ACE ADAMTS4 TLCD2 APBB1 DAPK2 HBEGF SNX17 SLC4A9 FCER1G PHB1 CIAO2A SLC35A4 SEMA4D GLI4 ARPC1B PITPNC1 ZCWPW1 BCL3 MFSD2A ARAP3 PTPMT1 CKB TRIT1 ZC3H7B ZMPSTE24 BACE1 TLCD3B ZKSCAN5 SRA1 TRMT61A RHPN1 WDR81 ZNF655 RANGAP1 ABCB9 NDUFS2 PRKCB SLC35C1 NUP160 APBB3 AIDA TSC22D4 CHADL DOK7 SGCD TMEM106B TRIM3 RNF111 PVR AAAS PLEKHH2 TG MIA3 KANK3 MYG1 RELL2 SNX22 ADD1 AMD1 OGFOD2 LRPAP1 CDK2AP1 GPR4 FKBP8 SLC61A1 INO80E SLTM RNF214 KANK4 GEMIN7 ZNF394 ZNF652 EML2 MYBPC3 SLC39A13

Column: mmc2.xlsx-Sheet23-Unnamed_5
Genes (6): PTPMT1 NUP160 MYBPC3 KBTBD4 SLC39A13 FNBP4
